Source: Rummagene, which extracts columns of genes from supplementary tables. Genes are given as human symbols even where the study used another organism, and not in the table's order.

Genes (56): AEBP2 AGO1 ALDH1B1 ARHGEF2 ARHGEF25 ATRAID BACE1 BSG BTBD10 CBX6 CD44 CEP164 CLXN ETV3 EWSR1 EZR FKBP4 FKBP5 GDI2 GMPPB GTPBP2 HMGB1 HNRNPF HNRNPL HSDL2 KCNH2 KCNK6 LPCAT3 MAP4 MED13L MKI67 NDUFV3 ORMDL1 OTUD5 POM121 PTPRJ RAD51 RALGAPB RPL36A RRP12 SCD SKA1 SLC25A44 SMC1A SNX12 STT3A SZRD1 TMEM132B TMEM33 TMOD3 TRIM67 TYW3 UBTF VWA5A YWHAQ ZBTB46
Column: 41398_2023_2326_MOESM2_ESM.xlsx-TableS13-Unnamed_1
Caption: use of psychiatric medication, and overlap between diagnoses in the Supplementary material (Supplementary Tables **S1**)  Supplementary Tables S1-S25

Genes (117): ADAMTS17 ADAR AGO1 AKT2 ARID5B ASAP1 ATM ATPAF1 BLCAP C10orf105 CBX6 CCT5 CPD CSDE1 DCTN4 DNAJB6 DNTTIP2 DST DSTYK E2F6 EIF4G2 ELL2 ERGIC1 ESPL1 FAM20B FHIP2A FMN1 FOXA1 FYN GALNT2 GNAS GNG12 GPBP1 HEATR5A HOOK1 HOXA3 HSPA5 IGFBP5 IL1RAPL1 ING5 INS IRF2BP2 ITPRIPL1 KCNJ6 KIAA0319L KIF21A KRT80 LGALS3BP LRRC1 LYRM7 MDM2 MEGF9 MEPCE MGAT1 MOGAT1 MORC3 MPL NARS1 NBAS NES NFIC NOP10 OGT OR2C3 P3H1 PALM2AKAP2 PCLO PDE4DIP PEDS1 PHLDB2 PIGW PITPNM1 PNISR PPP1R3B PPP2CA PRKCH PRLR PTP4A1 RAB14 RAB3IP RAPH1 RBFOX2 SESN3 SETBP1 SETX SKP1 SLC15A4 SLC39A9 SLC6A1 SMYD1 SNX11 SON SPEN SPIRE1 STAMBP STK35 STRN SURF4 TBC1D10B TET3 TFPI TMEM170A TMEM263 TNFRSF21 TP53 TPGS2 UNC5B USP6NL WSB2 WWP1 ZBTB20 ZCCHC14 ZNF195 ZNF268 ZNF529 ZNF655 ZNF83
Column: 41398_2023_2326_MOESM2_ESM.xlsx-TableS14-Unnamed_1
Caption: use of psychiatric medication, and overlap between diagnoses in the Supplementary material (Supplementary Tables **S1**)  Supplementary Tables S1-S25

Genes (154): ADAMTS17 ADAR AKT1 ANP32E ARID5B ASAP1 ATF6B ATG9A ATM ATP6V0B ATXN3 BLCAP BRSK2 C10orf105 CD2AP CDH12 COPS7B CPD CPEB4 CPPED1 CSDE1 CTNND1 DCAF5 DCTN4 DIAPH1 DIDO1 DNAJB6 DNTTIP2 DST DSTYK ELL2 ESPL1 FAM20B FAM241A FKTN FMN1 FOXA1 FOXC1 FOXN3 FRAT1 FYN GALNT2 GNAL GNAS GNG12 GNPNAT1 GPBP1 HCAR2 HDGF HEATR5A HOOK1 HSPA13 HSPA5 IGF1R IGFBP5 IGSF9B ING5 INS IRF2BP2 ITPRIPL1 KCNC4 KCNJ6 KIAA0319L KIF21A KLHL12 LRRC1 LYRM7 MDM2 MEGF9 MGAT1 MGMT MKNK2 MOGAT1 MORC3 MPLKIP MTCL3 MTF2 MTUS1 NARS1 NBAS NES NFIC NR2F2 OGT OR2C3 P3H1 PALM2AKAP2 PCLO PDE12 PDE4DIP PEDS1 PEG10 PGK1 PHLDB2 PIGW PITPNM1 PNISR POU5F1B PPHLN1 PPP2CA PPP2R2A PRKCH PRLR PRNP PTP4A1 RAB3IP RABGAP1 RAPH1 RBFOX2 RDX RECK RECQL RPS24 SACK1F SESN3 SETBP1 SETX SLC12A5 SLC25A42 SOD2 SON SORBS3 STAMBP STRN SULT1B1 SURF4 SYNPO TBL1XR1 TENT4B TET3 TFPI TMEM170A TMEM263 TNFRSF21 TNFSF14 TPGS2 TRPM3 UNC5B USP6NL VCF1 VEZT VLDLR WSB2 WWP1 ZBTB20 ZCCHC14 ZDHHC22 ZFHX4 ZFX ZNF195 ZNF268 ZNF529 ZNF655 ZNF83
Column: 41398_2023_2326_MOESM2_ESM.xlsx-TableS15-Unnamed_1
Caption: use of psychiatric medication, and overlap between diagnoses in the Supplementary material (Supplementary Tables **S1**)  Supplementary Tables S1-S25

Genes (68): ADAMTS17 ADAR AKT2 ARID5B ATM CBX6 CCT5 CPD DCTN4 DNAJB6 DST E2F6 EIF4G2 ELL2 FOXA1 FYN GALNT2 GNAS GNG12 HOXA3 HSPA5 IGFBP5 IL1RAPL1 ING5 INS KCNJ6 KIF21A KRT80 LGALS3BP MDM2 MGAT1 MOGAT1 MPL NARS1 NBAS NES NFIC NOP10 OGT OR2C3 P3H1 PCLO PIGW PITPNM1 PPP2CA PRKCH PRLR RAB14 RAB3IP RBFOX2 SESN3 SKP1 SLC15A4 SLC6A1 SPEN STAMBP STRN TBC1D10B TET3 TFPI TMEM170A TNFRSF21 TP53 TPGS2 UNC5B USP6NL WSB2 WWP1
Column: 41398_2023_2326_MOESM2_ESM.xlsx-TableS18-Unnamed_14
Caption: use of psychiatric medication, and overlap between diagnoses in the Supplementary material (Supplementary Tables **S1**)  Supplementary Tables S1-S25

Genes (62): ADAR ARID5B ASAP1 ATM BLCAP CCT5 CSDE1 DNAJB6 DNTTIP2 E2F6 EIF4G2 ERGIC1 ESPL1 FAM20B FYN GALNT2 GNAS GPBP1 HOOK1 HSPA5 IGFBP5 ING5 KCNJ6 KIAA0319L KRT80 LGALS3BP LYRM7 MDM2 MEPCE MPL NBAS NFIC NOP10 OGT PDE4DIP PHLDB2 PPP1R3B PPP2CA PRLR PTP4A1 RAB14 RAB3IP RAPH1 RBFOX2 SETX SKP1 SLC15A4 SLC39A9 SMYD1 SPEN SPIRE1 STAMBP STK35 STRN SURF4 TET3 TNFRSF21 TP53 TPGS2 WSB2 WWP1 ZNF655
Column: 41398_2023_2326_MOESM2_ESM.xlsx-TableS18-Unnamed_16
Caption: use of psychiatric medication, and overlap between diagnoses in the Supplementary material (Supplementary Tables **S1**)  Supplementary Tables S1-S25

Genes (16): CTNND1 ETV3 FMN1 IGSF9B LRRC1 NBAS PCLO SETBP1 SLC12A5 STT3A TMEM132B TNFRSF21 TRPM3 TYW3 ZBTB20 ZCCHC14
Column: 41398_2023_Article_2326.nxml--Target
Caption: For miR-**3**  Targets of differentially expressed miRNA present in GWAS resultsCTNND1FMN1IGSF9BLRRC1NBASPCLOSLC12A5SETBP1TNFRSF21TRPM3ZBTB20ZCCHC14ETV3STT3ATMEM132BTYW3

Paper: PMC9902559
